Gene lists read by software from the paper's tables and supplementary files (Rummagene). Names were converted to human gene symbols, whatever the organism studied; row order is not kept.

Genes (6): MTRR, DNMT3B, CBS, MAT1A, MTHFD1, DHFR
Column: v1.xml-Table_3-Gene

Genes (13): FOLH1, CBS, DNMT3A, BHMT2, TYMS, DNMT3B, MTRR, PON1, AARS1, MTHFR, TCN2, DNMT1, MTHFD2
Column: v1.xml-Table_4-Gene

Paper: PMC4592375
